Paper: PMC10621220
Gene lists read by software from the paper's tables and supplementary files (Rummagene). Names were converted to human gene symbols, whatever the organism studied; row order is not kept.

Column: 40001_2023_Article_1382.nxml--Targets
Caption: to inhibit the occurrence and progression of TC, while others function as oncogenes (Table **1**)  Roles of m6A regulators in thyroid cancermiR-222-3pTCF1c-Rel, RelASTEAP2TP53APOESLC7A11TIAM1lncRNA HAGLR
Genes (6): TP53, TIAM1, HNF1A, STEAP2, SLC7A11, APOE
